Source: Rummagene, which extracts columns of genes from supplementary tables. Genes are given as human symbols even where the study used another organism, and not in the table's order.

Genes (132): ABHD17C, ABL2, ADAM22, ADAMTS6, ADGRF1, ADGRG6, AEN, ALDH3B2, ANTXR2, ARID3B, ASAH1, ATOSB, BCKDHB, BLZF1, BTBD10, C1orf116, C1orf53, C3orf52, CABYR, CASTOR2, CAT, CCBE1, CD274, CD55, CLU, CSRNP1, CXXC5, CYP1B1, DAPP1, DDIT3, DOCK4, DUSP1, EFNB2, EGR1, ELF3, ELL2, EPHA2, EPHX1, EPN3, ERP27, ETS1, FANCD2, FECH, FERMT1, FGD6, FLNB, FOSL1, FOXD1, FURIN, FXYD5, GADD45B, GALM, GJB3, GLIPR1, H1-0, HBEGF, HDAC9, HK2, IFT122, IFT172, IKZF2, IL11, IL1RAPL1, IL33R, INHBB, ITGA2, ITGA5, KDSR, KLF11, KRTAP2-3, LAMB3, LAMC2, LPCAT1, MAP2K3, MAP2K6, MFSD2A, MGLL, MSI2, MYH15, NAV3, NCEH1, NEDD4L, NR2F6, OBSL1, OSMR, PDCD4, PHKB, PIK3R3, PLAUR, PLEK2, PLK3, PPARD, PPIF, PRSS22, PTGS2, PTHLH, PTK2B, RAB26, RAB3B, RABGEF1, RFC4, RIBC2, RIOK3, SACK1A, SAMD4A, SAMD9L, SCNN1A, SEMA7A, SERTAD1, SESN2, SGF29, SGK1, SH2D1B, SLC25A36, SLC2A12, SLC40A1, SMAD6, SPRY4, STK10, STK17A, TFDP2, TGFA, TIPARP, TJP3, TMEM154, TNFAIP1, TNFAIP3, TNFRSF21, TNFSF15, UAP1, WDR31, ZNF362
Column: elife06907s004.xlsx-Sheet1-Unnamed_2
Caption: most significant enrichment occurred for RNAs encoding downstream targets of oncogenic KRAS (Figure 6B, **Supplementary file 4**)  Genes differentially expressed 24 hr after co-induction of mutant KRAS and EGFR (Excel File C).DOI: http://dx.doi.org/10.7554/eLife.06907.012

Genes (45): ADAMTS2, AGO3, AKR1B10, ANKRD36, ATM, CDK8, CEP104, CES1, CILP, COIL, DCST2, DRP2, DYNC1I1, ERBB4, FAM131B, GAA, GLA, GLRA2, GPR15, KLK8, LMBRD2, LRRC7, MAP3K4, MAP3K7, MMP13, MMP2, NOS2, NOS3, OLFML1, OR14J1, OR51I2, PREB, PTHLH, RBM10, RIPPLY2, SH3PXD2B, SMARCD1, SPTBN5, STK11, TTC29, XRN1, ZHX1, ZIC3, ZNF574, ZNF875
Column: elife06907s002.xlsx-LUAD_KRAS-Lung_Adenocarcinoma_-_KRAS_Non-Silent_vs_Non-Silent
Caption: Complete lists of significant gene pairs from each of analysis can be found in **Supplementary file 2**  Combinations of mutated genes significantly associated, positively or negatively, in various cancer types (Excel File B).DOI: http://dx.doi.org/10.7554/eLife.06907.010

Genes (39): A2ML1, ASXL1, BMPER, BRAF, CYP2C19, DGKG, DLC1, DNAH8, EGFR, EIF4G1, FCRL1, FER1L6, FOLH1, GPRIN1, IFT172, IKZF1, IRGC, KCNH7, NF1, NID1, NLRP13, NOVA1, NYNRIN, OR2B11, OR2T1, PDZD8, POTEG, PTPRR, RALGAPB, SAMTOR, SLC22A6, SLC9A9, SPATA31H1, SRCAP, TP53, TTYH2, TYR, UBR5, UMOD
Column: elife06907s002.xlsx-LUAD_KRAS-Unnamed_8

Genes (17): DIPK2B, EXTL1, GCNT1, H3C7, HLA-DQB2, HR, KIAA0513, LCA5, MAGEH1, MRPL10, PARP3, PROSER3, RASA2, TP53BP2, TPI1, TRIM72, TTC31
Column: elife06907s002.xlsx-LUAD_EGFR-Lung_Adenocarcinoma_-_EGFR_Non-Silent_vs_Non-Silent

Genes (24): ACAN, ADGRB3, COL3A1, DST, EPHA5, GRIN3A, KCNJ3, KEAP1, KRAS, LRP1B, MUC16, NAV3, NF1, OR2L2, PCDHAC2, PCDHGC5, RP1L1, RYR1, RYR2, STK11, THSD7B, USH2A, ZEB1, ZFHX4
Column: elife06907s002.xlsx-LUAD_EGFR-Unnamed_8

Genes (113): AADACL3, ABHD4, ACCS, ACOT11, ADAM23, AKT1S1, ALMS1, ANKLE2, ANKRD13C, ATAD5, ATE1, AVPR1B, BKGD, BRAF, C10orf90, C3AR1, C5orf22, CAMK2D, CD300LD, CDC16, CDH15, CEP85L, CHM, CHN1, CNTD1, COL22A1, CSDE1, CSNK1E, DBT, DDRGK1, DDX11, DIDO1, DUSP5, EEF1A2, EFTUD2, EIF3B, EMILIN1, FANK1, FOLH1, GARRE1, GDPD2, HELB, HELQ, HOXB7, HSD17B3, IFTAP, IL22RA2, IRAG2, KCNJ11, KCTD5, KIF3C, KLHL1, L3MBTL2, LAMB3, LCT, LONP1, LRRC8E, LTBP2, MAP4K5, MID2, MOV10L1, MTREX, MYL2, NAXD, NBPF14, NEURL1, NFAT5, NMNAT2, NOMO2, NPR1, OR10J1, OR9Q2, PAH, PATJ, PCNX2, PDCD10, PDIA3, PHOSPHO2, PKD2L2, PLEK, PLEKHH2, PPIG, PRELID2, RDH11, RNF169, RPH3A, SAXO2, SAYSD1, SIRT7, SLC16A2, SLC25A2, SLC35D3, SLC35F3, SLC35F5, SLC7A7, SPICE1, STOX2, STRA8, TM2D1, TMEM200C, TMEM260, TNXB, TRAM1L1, TTLL2, U2SURP, UBXN2B, UNC5A, XPNPEP2, ZDHHC15, ZNF468, ZNF675, ZP3, ZYG11B
Column: elife06907s002.xlsx-LUAD_PIK3CA-Lung_Adenocarcinoma_-_PIK3CA_Non-Silent_vs_Non-Silent

Genes (7): ADAR, EPX, NFXL1, PTPRU, RUNDC3B, STK10, VRTN
Column: elife06907s002.xlsx-COAD_KRAS-Colorectal_Adenocarcinoma_-_KRAS_Non-Silent_vs_Non-Silent

Genes (8): ADAMTS17, AGO1, BRAF, CNTNAP1, GBF1, RIGI, SECISBP2L, ZEB2
Column: elife06907s002.xlsx-COAD_KRAS-Unnamed_8

Genes (5): MAP1S, SEMG1, SIGLEC8, STXBP5L, ZNF91
Column: elife06907s002.xlsx-GBM_EGFR-Glioblastoma_Multiforme_-_EGFR_Non-Silent_vs_Non-Silent

Genes (11): ADAM32, CNOT1, MUC16, OR5M1, PLCG1, PPM1H, STK24, SYNE3, TEX13A, UPF2, WDR44
Column: elife06907s002.xlsx-SKCM_BRAF-Skin_Cutaneous_Melanoma_-_BRAF_Non-Silent_vs_Non-Silent

Genes (111): A1CF, ABCB11, ADAMTS12, ADAMTS19, ADAMTSL1, ANGPTL5, ARSF, ASB5, CHRNA3, CLEC14A, CLTCL1, CMYA5, COBL, COL5A3, CRB1, CSHL1, CSMD2, CTNND2, DHX34, DICER1, DUOX2, E2F1, EGFL6, EPHB1, ERN1, FAM13A, FAM184A, GLRB, HDAC5, HEATR4, IARS2, IQCN, ISM2, KCNN3, KCNT2, KIT, KLHL6, L3MBTL4, LGSN, LRIG1, LRRC52, LRRIQ4, LRTM1, LY6G6F-LY6G6D, MAGEC2, MAPK8IP3, MEOX1, MST1R, MTRR, MYO16, NCR2, NF1, NFATC4, NISCH, NLRP7, NPTX1, NRAS, NUP210, OR13F1, OR4K13, PAPPA, PCNX2, PCSK5, PDZRN3, PHLPP2, PKHD1L1, PLEKHM3, PPARGC1A, PPP2R2C, PROX1, PRRC2B, PSD3, PSG6, PTGFR, QRICH2, RASGRP1, RCSD1, RESF1, SALL1, SBF1, SELE, SFI1, SGPP2, SHB, SIN3B, SLC27A2, SPPL2C, SPTBN4, SPTLC3, SSH2, ST6GALNAC3, ST7, STAB2, TLR4, TSC22D2, TSPEAR, TXK, UBN1, UGT1A7, USP34, VCPIP1, VIPR2, VPS13C, WIPF1, XDH, ZAN, ZBBX, ZCCHC14, ZNF606, ZNF623, ZNF626
Column: elife06907s002.xlsx-SKCM_BRAF-Unnamed_8

Paper: PMC4478584
